Paper: PMC4309439
Gene lists read by software from the paper's tables and supplementary files (Rummagene). Names were converted to human gene symbols, whatever the organism studied; row order is not kept.

Column: ncomms6971-s4.xlsx-ALL_2-Unnamed_5
Caption: Supplementary Data 3List of the putative vlinc transcript domains whose expression changed during oncogene-induced senescence
Genes (27): ADTRP, ARV1, CNIH3, ERO1B, EYS, HIVEP2, HS3ST5, IL12RB2, LAMA2, LUZP1, MACF1, NAV1, NBPF9, NKAIN2, NT5E, OR4F5, PDE4DIP, PDE7B, PLEKHG1, PRRX1, PTPRC, REV3L, RPF1, SGIP1, SNX9, SPSB1, WARS2

Column: ncomms6971-s3.xlsx-ALL_AS_DOMS-Unnamed_5
Caption: Supplementary Data 2List of all antisense transcript domains whose expression changed during oncogene-induced senescence
Genes (237): ACAT2, ADGB, ADTRP, AK4, AK5, AKAP12, ALG6, ANGPTL1, ANKRD34A, APOM, ARFGEF3, ARV1, ATP2B4, ATP5PB, B3GALNT2, BAG2, BMP6, BROX, C1orf146, C2, C6orf120, C6orf89, CACYBP, CAPZA1, CC2D1B, CCDC24, CCN1, CD46, CDC73, CDKN1A, CENPF, CEP170, CFAP57, CLCC1, CLIC4, CLSTN1, CNIH3, COA6, COL10A1, CPNE5, CPT2, CROCC, CTBS, CTTNBP2NL, CYP4Z1, DAAM2, DCAF6, DCAF8, DCBLD1, DDAH1, DEDD, DIO1, DOCK7, DPM3, DSE, DSP, DTL, DTNBP1, ECT2L, EFHC1, ELOVL1, ENPP1, EPB41, EPB41L2, ERO1B, ERRFI1, EYS, F3, FAF1, FAM8A1, FCGR1A, FCMR, FLOT1, FMN2, FMO1, FOXO3, FUBP1, G0S2, GALE, GALNT2, GNAT2, GPR137B, GPSM2, GRHL3, GSTM1, GSTM2, H1-5, H2AC11, H2AC13, H2AC14, H2AC15, H2AC16, H2AC20, H2AC6, H2BC12, H2BC13, H2BC14, H2BC17, H3C6, H3C7, H4C9, HEATR1, HFM1, HIVEP2, HMGA1, HS3ST5, HSPG2, IER3, IGFN1, IL12RB2, INTS7, JARID2, KATNA1, KCTD20, KDM1A, KDM1B, KIF26B, KMO, KPNA5, KPNA6, LAMA2, LAMC1, LDLRAD2, LGALS8, LHX4, LRFN2, LRRC41, LRRC8D, LUZP1, MACF1, MAN1C1, MCL1, MIA3, MPZL1, MTHFD1L, MTX1, NAV1, NBPF1, NBPF10, NBPF9, NEDD9, NIPAL3, NKAIN2, NME7, NRDC, NT5DC1, NT5E, OR2B11, OR4F5, ORC1, OSBPL9, PDE4B, PDE4DIP, PDE7B, PEA15, PEX3, PHACTR2, PINK1, PKN2, PLEKHG1, POGK, POLH, POMGNT1, PPP1R12B, PPT1, PRDM1, PRKACB, PRR3, PRRX1, PTP4A1, PTPRC, RAB23, RAP1A, RBBP4, REV3L, RGS5, RHCE, RHD, RIPK1, RIT1, RNF207, RPAP2, RPF1, S100A1, S100PBP, SAMD3, SCP2, SCUBE3, SDCCAG8, SEC22B, SERAC1, SERTAD4, SGIP1, SLC1A7, SLC2A12, SLC30A7, SLC35A1, SMIM29, SNX9, SOX4, SPATA6, SPSB1, STPG1, SWT1, SYNC, SYT11, SYT2, SYTL3, SZT2, TBCE, TCF21, TENT5C, TFAP2E, TGFB2, THAP3, TIE1, TOMM6, TP73, TPBG, TRAPPC3L, TSSK3, TUBB, TUFT1, UAP1, UHMK1, UQCC2, USH2A, USP24, UTRN, VASH2, VEGFA, WARS2, WLS, XPO5, YARS1, ZFYVE9, ZNF292

Column: ncomms6971-s2.xlsx-all_2-Unnamed_5
Caption: Supplementary Data 1List of all transcript domains whose expression changed during oncogene-induced senescence
Genes (955): ABCB10, ABCF1, ABL2, ABRACL, ACAT2, ACBD6, ACTA1, ADAM15, ADAMTS4, ADAMTSL4, ADAT2, ADGB, ADGRG6, ADGRL4, ADTRP, AGL, AGO3, AGO4, AGPAT1, AHCTF1, AHCYL1, AHI1, AIDA, AK2, AK4, AK5, AKAP12, AKT3, ALG6, AMY2B, ANGEL2, ANGPTL1, ANGPTL3, ANKRD34A, ANP32E, APOM, ARFGEF3, ARHGAP29, ARHGEF10L, ARID1A, ARV1, ASAP3, ASCC3, ASPM, ATF3, ATG4C, ATP13A2, ATP1A1, ATP1B1, ATP2B4, ATP5PB, ATPAF1, ATXN1, AUNIP, B3GALNT2, B3GALT2, B4GALT2, BACH2, BAG2, BCAR3, BCKDHB, BCL10, BCLAF1, BMP6, BNIPL, BOLA1, BPHL, BROX, BSDC1, BTBD19, BTBD8, BTBD9, BTN3A1, BTN3A2, BTN3A3, C1orf146, C1orf159, C1orf198, C1orf21, C1orf56, C2, C6orf120, C6orf132, C6orf163, C6orf47, C6orf89, CACYBP, CALHM5, CAMK1G, CAMK2N1, CAMSAP2, CAMTA1, CAP1, CAP2, CAPZA1, CAPZB, CASP8AP2, CC2D1B, CCDC24, CCDC28A, CCHCR1, CCN1, CCN2, CCNC, CCND3, CCSAP, CD109, CD164, CD2AP, CD46, CD58, CDC20, CDC42BPA, CDC42SE1, CDC7, CDC73, CDCA8, CDK19, CDKN1A, CDKN2C, CENPF, CENPL, CEP170, CEP57L1, CEP85L, CEPT1, CFAP57, CHML, CILK1, CITED2, CKS1B, CLCA4, CLCC1, CLCN6, CLDN20, CLIC4, CLSPN, CLSTN1, CMTR1, CNIH3, CNKSR3, CNN3, CNST, COA6, COA7, COL10A1, COL12A1, COL16A1, COL24A1, COLGALT2, COPA, CPNE5, CPT2, CR1L, CROCC, CRYZ, CSDE1, CSF1, CSRP1, CTBS, CTNNBIP1, CTPS1, CTTNBP2NL, CUL9, CYP4Z1, CZIB, DAAM2, DARS2, DAXX, DCAF6, DCAF8, DCBLD1, DCST1, DDAH1, DDI2, DDOST, DDR1, DEDD, DEK, DEPDC1, DESI2, DFFA, DHCR24, DIO1, DIPK1A, DISC1, DISP1, DNAJB4, DNAJC11, DNM3, DOCK7, DOP1A, DPH5, DPM3, DPYD, DSE, DSP, DST, DSTYK, DTL, DTNBP1, DUSP10, DYNLT1, DYNLT4, DYRK3, E2F3, EBNA1BP2, ECE1, ECHDC2, ECT2L, EDN1, EEF1A1, EFCAB14, EFHC1, EFNA4, EGFL8, EHMT2, EIF2B3, EIF2D, ELOVL1, ELOVL2, ELOVL5, EMC1, ENAH, ENPP1, ENSA, EPB41, EPB41L2, EPHA2, EPM2A, EPS15, ERI3, ERMAP, ERO1B, ERRFI1, ESR1, ETNK2, ETV3, EVI5, EXO1, EXOC2, EYS, EZR, F3, FAF1, FAM162B, FAM177B, FAM20B, FAM89A, FAM8A1, FBLIM1, FBXL4, FBXO28, FBXO5, FCER1G, FCGR1A, FCMR, FGGY, FH, FILIP1, FLOT1, FMN2, FMO1, FMO4, FOXF2, FOXJ3, FOXO3, FOXQ1, FPGT, FPGT-TNNI3K, FUBP1, FUCA2, FYN, G0S2, GADD45A, GALE, GALNT2, GARIN4, GBA1, GBP1, GBP2, GBP3, GCLC, GCLM, GDAP2, GINM1, GJA9, GLMN, GLO1, GLP1R, GMDS, GNAI3, GNAT2, GNB1, GNG12, GNG5, GNL1, GNPAT, GOLPH3L, GOPC, GPANK1, GPATCH2, GPHRA, GPHRB, GPR137B, GPR157, GPR63, GPSM2, GREM2, GRHL3, GSTM1, GSTM2, GSTM4, GSTM5, GTF2B, GTF2H5, GTPBP2, H1-1, H1-2, H1-3, H1-4, H1-5, H1-6, H2AC11, H2AC12, H2AC13, H2AC14, H2AC15, H2AC16, H2AC17, H2AC18, H2AC19, H2AC20, H2AC21, H2AC4, H2AC6, H2AC7, H2AC8, H2BC11, H2BC12, H2BC13, H2BC14, H2BC15, H2BC17, H2BC18, H2BC21, H2BC5, H2BC9, H3-4, H3C10, H3C11, H3C12, H3C13, H3C14, H3C15, H3C2, H3C3, H3C4, H3C6, H3C7, H3C8, H4C13, H4C14, H4C15, H4C2, H4C3, H4C4, H4C5, H4C6, H4C8, H4C9, HACE1, HDAC2, HEATR1, HECA, HFE, HFM1, HIPK1, HIVEP2, HIVEP3, HLA-A, HLA-B, HLA-E, HMGA1, HMGN2, HMGN3, HNRNPR, HP1BP3, HPCA, HS2ST1, HS3ST5, HSD3B1, HSF2, HSPG2, HUS1B, HYI, IBTK, ICMT, ID3, IER3, IER5, IFI16, IFT25, IGFN1, IKBKE, IL12RB2, IL24, ILRUN, INKA2, INTS7, IPO9, IQGAP3, IRF2BP2, ITGB3BP, ITPR3, IVNS1ABP, JARID2, JUN, KATNA1, KCNK2, KCNQ5, KCTD20, KCTD3, KDM1A, KDM1B, KIAA1586, KIF13A, KIF14, KIF17, KIF26B, KIF2C, KIFAP3, KIFC1, KISS1, KLHDC3, KLHDC9, KLHL12, KLHL20, KLHL21, KMO, KPNA5, KPNA6, KYAT3, LAMA2, LAMA4, LAMB3, LAMC1, LBR, LCE1F, LDLRAD2, LEPR, LEPROT, LGALS8, LHX4, LMNA, LMO4, LMOD1, LPGAT1, LRFN2, LRIG2, LRP11, LRP8, LRRC1, LRRC40, LRRC41, LRRC42, LRRC8C, LRRC8D, LSM10, LURAP1, LUZP1, LYPLA2, LYPLAL1, LYST, LZIC, MACF1, MAGI3, MAGOH, MAN1A2, MAN1C1, MANEA, MAP3K5, MAP3K7, MAP7, MAP7D1, MAPK13, MARCKS, MBOAT1, MCL1, MCM3, MCOLN3, MDC1, MDGA1, MDN1, ME1, MEA1, MED20, MED8, MFAP2, MIA3, MICOS10, MICOS10-NBL1, MIGA1, MKNK1, MLIP, MLLT11, MMS22L, MOCS1, MOXD1, MPZL1, MR1, MRPS14, MSH5, MTARC2, MTFR2, MTHFD1L, MTR, MTRES1, MTRF1L, MTX1, MYCBP, NADK, NASP, NAV1, NBL1, NBPF1, NBPF10, NBPF11, NBPF14, NBPF3, NBPF9, NCSTN, NDC1, NDUFS2, NEDD9, NEGR1, NEK2, NEK7, NEU1, NEXN, NFYA, NGF, NHSL1, NHSL3, NID1, NIPAL3, NIT1, NKAIN2, NLRP3, NME7, NOTCH2, NPPA, NPPB, NRAS, NRDC, NRM, NSL1, NT5DC1, NT5E, NUAK2, NUCKS1, NUDT3, NUF2, NUP133, NUP153, NUP43, NVL, OGFRL1, OMA1, OPN3, OR2B11, OR2W3, OR4F16, OR4F29, OR4F3, OR4F5, ORC1, ORC3, OSBPL9, OSTM1, OTUD7B, PABPC4, PAK1IP1, PAQR7, PARP1, PBX1, PCNX2, PCSK9, PDE10A, PDE4B, PDE4DIP, PDE7B, PDZK1, PEA15, PEAR1, PER3, PEX19, PEX3, PEX6, PFDN2, PHACTR2, PHACTR4, PHC2, PHF10, PHF3, PHIP, PHTF1, PIGK, PIGV, PIK3CD, PIK3R3, PINK1, PIP5K1A, PKN2, PLAGL1, PLEKHG1, PLK3, PLN, PLOD1, PLPP3, PLXNA2, PM20D2, PODN, POGK, POLH, POLR3GL, POMGNT1, POPDC1, POU5F1, PPARD, PPIAL4D, PPIAL4E, PPIAL4F, PPIL1, PPP1R10, PPP1R12B, PPP1R15B, PPP1R18, PPP2R5A, PPP2R5D, PPT1, PPT2, PRDM1, PRDX6, PRIM2, PRKAA2, PRKAB2, PRKACB, PRR3, PRRC2C, PRRX1, PRSS35, PSMB1, PSMB2, PSRC1, PTBP2, PTCH2, PTGFR, PTGS2, PTK7, PTP4A1, PTPN14, PTPN22, PTPRC, PTPRF, PTPRK, PXDC1, PYGO2, QSOX1, RAB23, RAB3B, RAB3GAP2, RABGGTB, RAD54L, RALGPS2, RAP1A, RARS2, RASAL2, RBBP4, RBM24, RBMXL1, RCAN3, RCC1, RCC2, RCOR3, REPS1, RERE, REV3L, RFX5, RGL1, RGL2, RGS17, RGS5, RHBDL2, RHCE, RHD, RHOU, RIPK1, RIPOR2, RIT1, RLF, RMND1, RNF115, RNF144B, RNF19B, RNF207, RNGTT, RNPEP, RPAP2, RPF1, RPL22, RPL5, RPS10-NUDT3, RPS6KA2, RREB1, RRP15, RSBN1, RUNX2, RWDD3, S100A1, S100A13, S100A14, S100A16, S100PBP, SAMD3, SAMD5, SAPCD1, SASH1, SCCPDH, SCMH1, SCP2, SCUBE3, SDC3, SDCCAG8, SEC22B, SELENON, SERAC1, SERBP1, SERPINB1, SERPINB6, SERPINB9, SERTAD4, SESN2, SGIP1, SGK1, SH2D5, SH3BGRL2, SH3BP5L, SH3GLB1, SHC1, SHCBP1L, SHPRH, SIKE1, SLAMF8, SLC18B1, SLC19A2, SLC1A7, SLC22A15, SLC29A1, SLC2A1, SLC2A12, SLC30A1, SLC30A7, SLC35A1, SLC35A3, SLC35E2B, SLC39A1, SLC44A4, SLC60A2, SLC6A9, SLC9A1, SLFNL1, SMAP2, SMIM29, SMIM8, SMYD3, SNX7, SNX9, SOD2, SORT1, SOX4, SPATA6, SPSB1, SRF, SRGAP2, SRRM1, SRSF3, SSBP3, SSR2, SSU72, SSX2IP, ST6GALNAC5, ST7L, STIL, STK38, STK40, STMN1, STPG1, STX7, STXBP5, SWT1, SYDE2, SYNC, SYNCRIP, SYNE1, SYNGAP1, SYNJ2, SYT11, SYT2, SYTL3, SZT2, TAB2, TACSTD2, TADA1, TAF5L, TAP1, TAP2, TAPBP, TARBP1, TBC1D32, TBCE, TBPL1, TCEA3, TCF19, TCF21, TCP1, TEAD3, TENT5A, TENT5C, TEX38, TFAP2E, TFB1M, TGFB2, TGFBR3, THAP3, THBS2, THEMIS2, THRAP3, TIAM2, TIE1, TLCD4-RWDD3, TMCO1, TMCO4, TMEM14A, TMEM14C, TMEM167B, TMEM170B, TMEM200A, TMEM200B, TMEM217, TMEM222, TMEM50A, TNFAIP3, TNFRSF1B, TNFSF4, TOMM6, TOR1AIP2, TOR3A, TP53BP2, TP73, TPBG, TRAF5, TRAM2, TRAPPC3L, TRIM17, TRIM33, TRIM38, TRIM58, TRIM62, TSEN15, TSPYL1, TSSK3, TTC13, TTF2, TTK, TTLL7, TUBB, TUBB2A, TUBB2B, TUFT1, TULP1, TUT4, TXLNB, TXNDC5, UAP1, UBE2J1, UBR4, UCK2, UFC1, UHMK1, UQCC2, USH2A, USP1, USP21, USP24, USP33, USP45, USP48, USP49, UST, UTP25, UTRN, VAMP3, VAMP4, VANGL1, VARS1, VASH2, VCAM1, VEGFA, VNN1, VPS13D, VPS52, VWA7, WARS2, WASF2, WDR26, WDR27, WDR47, WDR77, WLS, XPO5, XPR1, YARS1, YBX1, ZBED6, ZBTB12, ZBTB17, ZBTB18, ZBTB2, ZBTB22, ZBTB24, ZBTB37, ZBTB8A, ZBTB9, ZC3H11A, ZFAND3, ZFP69, ZFP69B, ZFYVE9, ZMYM1, ZMYM4, ZNF124, ZNF292, ZNF318, ZNF362, ZNF496, ZNF670, ZNF691, ZNF697, ZNF76, ZNHIT6, ZSCAN23, ZSWIM5, ZYG11B, ZZZ3
